Paper: PMC8276716
Gene lists read by software from the paper's tables and supplementary files (Rummagene). Names were converted to human gene symbols, whatever the organism studied; row order is not kept.

Column: Data_Sheet_1.docx-0-Gene
Caption: Brain MRI of the proband's parents and her brother also showed no obvious lesions (**Supplementary Figure 1**)  Click here for additional data file
Genes (13): ADGRV1, ASPH, ASS1, ATR, CFTR, CYP24A1, FOXRED1, MLYCD, NPC1L1, PLD3, SLC12A3, TMEM67, YY1AP1
